Source: Rummagene, which extracts columns of genes from supplementary tables. Genes are given as human symbols even where the study used another organism, and not in the table's order.

Genes (9): SOX4, SH3PXD2A, USP34, ARCN1, VMP1, EIF3A, SEC24D, AHCYL1, NICOL1
Column: 12672_2026_5386_MOESM3_ESM.pdf-1-QKI

Genes (7): NUFIP2, SET, SEC31A, DST, MAP4, ZC3H11A, MBNL2
Column: 12672_2026_5386_MOESM3_ESM.pdf-1-Unnamed_0

Genes (8): DES, ADAM12, LOX, KRT8, LRRFIP1, PDLIM3, TRIB1, CNN2
Column: 12672_2026_5386_MOESM3_ESM.pdf-1-COL5A1

Genes (7): ABL2, SERPINE1, MMP19, ADAMTS16, MT1E, PIM1, TNFRSF12A
Column: 12672_2026_5386_MOESM3_ESM.pdf-1-Unnamed_2

Genes (7): N4BP2L2, LRP1, GLG1, DDX17, ARGLU1, STEAP2, ZC3H13
Column: 12672_2026_5386_MOESM3_ESM.pdf-1-TCF25

Genes (6): PNISR, SFPQ, DHX36, NUCKS1, NDUFB1, IFI16
Column: 12672_2026_5386_MOESM3_ESM.pdf-1-Unnamed_4

Paper: PMC13503995
